Paper: PMC11405259
Gene lists read by software from the paper's tables and supplementary files (Rummagene). Names were converted to human gene symbols, whatever the organism studied; row order is not kept.

Column: 41417_2024_808_MOESM4_ESM.xlsx-ZDHHC1-Gene
Genes (747): A2ML1, ABCE1, ABHD17C, ACTA1, ACTBL2, ACTG1, ACTN1, ADAR, ADARB1, ADGRE5, AGO2, AHCY, AHNAK, ALDH3A2, ALDH9A1, ALOX12B, ALOXE3, ALYREF, AMY1A, ANXA1, ANXA2, AP2A2, AP2B1, AP2M1, APLP2, ARF4, ARG1, ARHGAP17, ARHGAP29, ASPRV1, ASS1, ATL3, ATP1A1, ATP1B3, ATP2A2, ATP2B1, ATP5F1A, ATP5F1B, ATP5F1C, ATP5PD, ATXN10, ATXN2, ATXN2L, AXL, AZGP1, BAG2, BAG6, BANF1, BCAS2, BLMH, BUB3, C1QBP, C3, C4A, C5, CALM3, CANX, CAPN1, CAPRIN1, CAPZA1, CARM1, CASP14, CAVIN1, CBX3, CCAR2, CCDC6, CCT2, CD44, CDC5L, CDK1, CDSN, CFL1, CHTOP, CKAP4, CLPTM1L, CLTCL1, CLU, CMSS1, COPB1, COPG2, CPS1, CPSF1, CPSF2, CPSF6, CPSF7, CSDE1, CSNK2B, CST1, CST4, CSTA, CTPS1, CTSA, CTSD, CYB5B, DAP3, DCD, DDX1, DDX17, DDX18, DDX21, DDX23, DDX28, DDX3X, DDX5, DDX50, DDX54, DDX6, DENND5A, DHX15, DHX30, DHX36, DHX57, DHX9, DKC1, DLAT, DMD, DNAJA1, DNAJA3, DNAJC9, DNER, DNPH1, DRG1, DSC1, DSC3, DSG1, DSG2, DSP, DST, EEF1A1, EEF2, EFEMP1, EFTUD2, EGFR, EIF2AK2, EIF3A, EIF3F, EIF3L, EIF4A1, EIF4A3, EIF4G1, EIF6, ELAVL1, ELOC, EMD, ENO1, EPHA2, EPPK1, EPRS1, ERAL1, ERH, ERI1, ERLIN2, ESYT1, EVPL, EZR, FABP5, FAM120A, FASTKD2, FAU, FAXDC2, FBL, FBLL1, FEN1, FH, FLOT1, FLOT2, FMR1, FOLR1, FUBP3, FUS, FXR1, FXR2, FYTTD1, G3BP1, G3BP2, GADD45GIP1, GANAB, GAPDH, GDI2, GGCT, GH1, GLUD1, GNAI2, GNAI3, GNAS, GNB1, GNL3, GOLGA3, GOLGA7, GPC1, GPRC5A, GRN, GRWD1, H1-0, H1-10, H1-2, H1-5, H2AC14, H2BC26, H2BC5, H4C1, HAL, HLA-C, HNRNPA0, HNRNPA1, HNRNPA2B1, HNRNPA3, HNRNPAB, HNRNPC, HNRNPD, HNRNPDL, HNRNPF, HNRNPH1, HNRNPH2, HNRNPH3, HNRNPK, HNRNPL, HNRNPM, HNRNPR, HNRNPU, HNRNPUL1, HNRNPUL2, HP1BP3, HRG, HSD17B10, HSP90AB1, HSPA1B, HSPA5, HSPA6, HSPA8, HSPA9, HSPB1, HSPE1, IDE, IFIT5, IFITM3, IFNGR1, IGF2BP1, IGF2BP2, IGF2BP3, IGLL5, IL36G, IL6ST, ILF2, ILF3, IMPA2, IPO7, ITCH, JAK1, JUP, KARS1, KATNBL1, KDSR, KHDRBS1, KIF23, KIFC1, KLK5, KLK7, KPNA2, KRT18, KRT6B, LACRT, LACTB, LAMP1, LAMTOR1, LAMTOR4, LAPTM4B, LARP1, LARP4, LARP4B, LCN1, LGALS3, LGALS7, LMAN1, LMNA, LPCAT1, LSM12, LSM2, LSM8, LTF, LYZ, MAGOH, MAP7D1, MATR3, MBNL3, MCM4, MCM6, MCM7, MCU, MET, MMP7, MOV10, MRPL1, MRPL11, MRPL12, MRPL13, MRPL15, MRPL17, MRPL19, MRPL20, MRPL21, MRPL22, MRPL23, MRPL24, MRPL27, MRPL3, MRPL30, MRPL38, MRPL39, MRPL4, MRPL42, MRPL43, MRPL44, MRPL45, MRPL46, MRPL48, MRPL49, MRPL50, MRPL51, MRPL52, MRPL54, MRPL57, MRPL58, MRPL9, MRPS10, MRPS15, MRPS17, MRPS18A, MRPS18B, MRPS18C, MRPS2, MRPS22, MRPS23, MRPS25, MRPS26, MRPS27, MRPS28, MRPS31, MRPS34, MRPS35, MRPS5, MRPS6, MRPS7, MRPS9, MSI2, MSN, MTERF3, MTMR4, MTREX, MVP, MYBBP1A, MYCBP2, MYH14, MYH9, MYL12A, MYL6, MYOF, NAP1L1, NAT10, NCBP1, NCBP2, NCBP3, NCCRP1, NCOA5, NDFIP1, NDUFS6, NGRN, NIFK, NOMO3, NONO, NOTCH1, NOTCH2, NOTCH3, NPC1, NPM1, NSL1, NSUN2, NUCLEOLIN, NUDT16L1, NUDT21, NUFIP2, NUMA1, NUP160, OR52E5, OSBPL3, OSMR, PABPC1, PABPC4, PABPN1, PACSIN3, PAIP1, PCBP1, PCBP2, PCMT1, PCNA, PDE8B, PEBP1, PEG10, PERP, PGAM5, PGK1, PGM2L1, PI4K2A, PIGR, PIP, PKM, PKP1, PLBD1, PLEC, PNN, PNP, PNPT1, POF1B, POLDIP3, POP1, PPIA, PPIL1, PRAM1, PRDX1, PRDX2, PRKDC, PRKRA, PRPF19, PRPF31, PRPF4, PRPF8, PRRC2A, PRRC2C, PRSS3, PSMA1, PSMA2, PSMA3, PSMA4, PSMA5, PSMA6, PSMA7, PSMB1, PSMB2, PSMB3, PSMB4, PSMB7, PSMC1, PSMC2, PSMC3, PSMC4, PSMC5, PSMC6, PSMD1, PSMD10, PSMD11, PSMD12, PSMD13, PSMD14, PSMD2, PSMD3, PSMD4, PSMD5, PSMD6, PSMD7, PSMD8, PSME3, PTBP1, PTBP3, PTCD1, PTCD3, PTPRD, PUF60, PURA, PURB, PWP1, RAB10, RAB1A, RAB34, RAB7A, RAB9A, RACGAP1, RACK1, RALY, RAN, RARS1, RBFOX3, RBM14, RBM15, RBM17, RBM39, RBM45, RBM8A, RBMX, RBMXL1, RCC1L, RCC2, RDX, RFC3, RIF1, RNASE7, RNF149, RNF212, RNPS1, RPL10, RPL10A, RPL11, RPL12, RPL13, RPL13A, RPL14, RPL15, RPL17, RPL18, RPL18A, RPL19, RPL21, RPL22, RPL23, RPL23A, RPL24, RPL26L1, RPL27, RPL27A, RPL28, RPL29, RPL3, RPL30, RPL31, RPL32, RPL34, RPL35, RPL35A, RPL36, RPL36AL, RPL37A, RPL38, RPL4, RPL5, RPL6, RPL7, RPL7A, RPL8, RPL9, RPLP0, RPLP1, RPLP2, RPN1, RPN2, RPS10, RPS11, RPS12, RPS13, RPS14, RPS15, RPS15A, RPS16, RPS18, RPS2, RPS20, RPS23, RPS24, RPS25, RPS26, RPS27, RPS27L, RPS28, RPS3, RPS3A, RPS4X, RPS6, RPS7, RPS8, RPS9, RPUSD3, RRBP1, RRP12, RSPRY1, RTCB, RTRAF, RUVBL1, S100A14, S100A16, S100A6, SAFB, SAMD4B, SAP18, SASS6, SBSN, SCGB1D1, SCGB2A1, SDC4, SDCBP, SERBP1, SERPINA12, SERPINB12, SERPINB3, SF3A1, SF3A3, SF3B1, SF3B2, SF3B3, SF3B4, SF3B6, SFPQ, SHCBP1, SHFL, SHMT1, SKP1, SLC16A3, SLC16A6, SLC1A5, SLC25A10, SLC25A5, SLC38A2, SLC3A2, SLC7A11, SMU1, SNRNP200, SNRPA, SNRPA1, SNRPB2, SNRPD1, SNRPD2, SNRPD3, SNRPE, SNRPG, SNRPN, SNW1, SNX17, SPATS2, SPOP, SPOUT1, SPTLC1, SPTLC2, SQSTM1, SRP14, SRP9, SRPK1, SRPRB, SRRT, SRSF1, SRSF10, SRSF3, SRSF6, SRSF7, SRSF9, SSB, SSBP1, SSR4, STAU1, STAU2, STOM, STRAP, STRBP, STX6, SURF4, SUSD6, SYNCRIP, SYNE1, TAF15, TARDBP, TBC1D10C, TDRD3, TFAP2A, TFIP11, TFRC, TGM1, TGM3, TGM5, THOC1, THOC2, THOC3, THOC6, THRAP3, TKT, TLN2, TMED9, TMEM106C, TMEM147, TMEM263, TMEM33, TMEM59, TNFRSF10B, TNFSF9, TNRC6A, TOP1, TOP2A, TOP3B, TPD52, TPI1, TRA2A, TRA2B, TRIM21, TRIM25, TRIM28, TRMT112, TRPM7, TRUB2, TSLIG3A, TUBA1C, TUBA4A, TUBB, TUBB4A, TUBB4B, TUFM, TWNK, TXN, TXNDC2, U2AF1, U2AF2, U2SURP, UBA52, UBQLN1, UGDH, UPF1, UPF2, UPF3B, UQCRC2, UROS, USP10, VAMP3, VAMP7, VCP, VDAC1, VIM, VIRMA, VPS8, WDR33, WTAP, WWP2, XPO1, XRN2, XTBD1, YARS2, YBX1, YBX3, YES1, YTHDC2, YTHDF1, YWHAZ, ZC3H11A, ZC3H7A, ZC3HAV1, ZCCHC3, ZCCHC8, ZDHHC1, ZDHHC3, ZFR, ZG16B, ZNF207, ZNF326, ZNF385A
